Paper: PMC4521463
Source: Rummagene, which extracts columns of genes from supplementary tables. Genes are given as human symbols even where the study used another organism, and not in the table's order.

Column: 13048_2015_Article_176.nxml--Genes
Caption: assembly, Regulation of RNA transcription level including RNA polymerase I (Table 1, Accompanying Table **2**)  Top 10 in weighted gene co-expression network analysisRACGAP1UMPSNUSAP1RAD51AP1RAE1CBX3CENPLIARSMRPL3NEK2
Genes (10): CBX3, CENPL, IARS1, MRPL3, NEK2, NUSAP1, RACGAP1, RAD51AP1, RAE1, UMPS

Column: 13048_2015_176_MOESM1_ESM.docx-0-GeneSymbol
Genes (47): AASDHPPT, ABCB9, ADSS1, AGBL2, AIRIM, ALG6, ANKH, ARSD, BTC, COL10A1, COL9A1, CTPS2, CYP26A1, CYP4B1, DDX6, ECHDC3, EPOR, FAT2, FOXA2, GDF15, GJB2, GON7, HMGN3, JTB, KATNB1, KCNJ5, KLK2, LMBR1, LRRC61, LRRC8D, MMP11, NARS2, NETO2, PARS2, PKP2, PRAME, PRMT6, RPL39, RPP38, RPUSD2, SPINK1, SST, TMEM81, TRIT1, TYSND1, WNT6, XAGE5

Column: 13048_2015_176_MOESM1_ESM.docx-1-GeneSymbol
Genes (55): ACP6, AMY2B, ATP23, CARHSP1, CCDC6, CD22, CFAP68, COX18, CTSB, DBNDD1, DNAAF2, ENOSF1, EPB41, EPOR, FDFT1, GMPR, GTF3C2, IFT70A, IL4I1, INPPL1, LIPH, LMBR1, LMO7, LRRC1, LYPLA1, METTL18, MGAT4B, MLLT6, MVK, MYBPH, NFX1, NUDT6, OARD1, OCLN, PARS2, PCCB, PVALB, SEC23B, SHMT2, SLC27A6, SLC33A1, SMUG1, SPINK5, ST3GAL6, STK31, TARBP1, TFCP2L1, TMED10, TSFM, TSPAN3, UNC5CL, YIPF3, ZNF202, ZNF625, ZNF646
